Source: Rummagene, which extracts columns of genes from supplementary tables. Genes are given as human symbols even where the study used another organism, and not in the table's order.

Genes (1897): GAS7, USP14, NIPAL3, SLC23A2, NPHP3, USP36, YWHAG, LYRM4, RPS6KL1, KLHL3, ARK2N, COL1A1, PPT2, TBX19, EXOC4, YOD1, OTUD3, SMARCB1, CTCF, TRIM44, PPM1G, USP10, FSTL1, CS, HECTD4, TJAP1, STAU1, CNPY3, TRAK1, AGPAT5, ANO6, PLXDC1, GBE1, SNED1, FARSA, RAPGEF2, AFF4, DPYSL2, KCTD17, EIF4B, CLIP1, UHRF1, RCOR2, LCP1, MTCH1, TYSND1, ANTXR1, IL20RB, TMED9, SOS2, DNAJB5, GAL3ST4, BLOC1S3, KLHL28, ZBED4, VMAC, PSMD13, CPSF2, CELF4, KHSRP, VPS39, STIM2, UBL4A, PRPS1, PLEKHF2, STIP1, PRKCE, DCTN5, RAB33B, CISD3, PCYT2, PPFIA3, SCFD2, RAD9A, DNAJB2, WAPL, DNM1, TRPV6, TK2, GOLGA1, AGO1, FANCM, ZNF821, PTBP1, TGFBR3, ATF3, DTYMK, DNAJB6, MEA1, C1RL, DCTPP1, IL11RA, ELAVL1, ZNF621, NKTR, PLPBP, XRCC6, OLFM2, TMBIM6, CDK6, USP28, GANAB, SV2A, ARHGEF6, CDC25A, SLC18B1, WDTC1, TM7SF3, CBX5, DBF4B, YPEL2, TIMM10B, FOXD2, CYTH1, ADA, ELK1, AKAP13, NFATC2IP, RDX, FAM216A, EZH1, KCTD21, HSPA5, CUL1, USP11, PPP1R14B, ST6GALNAC6, PPP2R5D, CDV3, MRI1, HSF1, GRB2, TTC1, DUSP10, RELCH, AATF, MED1, SEMA4F, PFKFB2, FBXO48, ANKFY1, PFN1, SUGP2, SRPRA, EIF4E, CCNF, ELAC2, PPP1R15B, AHCY, THRAP3, VAMP1, SKP1, MXD1, CPEB4, PHF21A, RBBP7, CNOT1, IL7R, PPP6R2, FUT2, SPRY4, ZNF814, NAGPA, DRP2, SKA1, SFXN2, TMTC3, TBC1D14, SLIT1, TPI1, POU4F1, KLF6, CYP27B1, POLR1E, DTX3, DYNC1LI2, GPC1, MAPRE2, URM1, ZNF587, BSN, NRARP, NUP50, FNDC3A, FBXO33, PPFIA1, HOXB3, POGK, SDHAF2, POLR1B, CD3G, SLC2A12, FBXO10, PCYOX1, GCC2, GATAD2A, SPATA2L, PRKAB2, LLGL2, NCOA2, DNAJC11, HSP90AA1, LBH, SLC7A5, RCL1, AKNA, TMED4, MYLIP, SLC2A3, TBC1D8, BCL11B, TBKBP1, ERI3, LTB, PBXIP1, PLEKHM3, GAD1, CHIC1, KIF1B, HEATR3, NGDN, PAFAH1B1, DTX1, ZDHHC18, ZBTB44, RANBP1, KAT2A, ENTR1, UBE2R2, SLC19A1, NXF1, VMA12, RAB5B, MAMSTR, LRRFIP1, RBM3, E2F3, CCDC186, PTCH1, CLCF1, NTNG2, ARID4A, GPR137B, ATXN1, DCAF12, CORO6, BET1L, MAST3, WDR5, CLMN, CYB5B, CLN5, BTN2A2, C17orf100, CSK, STRIP2, TCTN2, BZW1, BBC3, SMARCD1, SEC61A1, IRF9, FAM32A, TLE4, SUPT7L, ZNF527, BMP8A, TIRAP, TMEM97, SHC1, MRPS18B, GFI1, STX1A, C12orf43, MBOAT2, SWAP70, CLIP4, USP7, CEP135, VAMP2, EIF4H, PHF1, UVRAG, NAA50, PLCH1, MYO1D, SNX30, UBR7, TBC1D4, LSM14A, ANKDD1A, BRWD1, RBM33, PUS7, ZFC3H1, WIPF2, POLR2D, TANGO6, PCBP4, PATZ1, MVK, TSC22D1, KCNQ5, SAMM50, FAM117B, IRAK4, LOC728392, TRIM3, RAC1, TAGLN2, POGZ, MTMR3, IVD, GPATCH8, CD8B, KCTD13, ARHGAP25, PLIN3, LDAH, CD4, ZBTB34, PPP1R21, KDM7A, FBXL5, CCAR2, NLE1, XTBD1, RETREG3, C4orf46, SMIM3, PDLIM2, AAK1, PRX, FMNL3, PEA15, ACTR10, CD300A, DUSP16, MINAR1, BANF1, ICA1L, SEC14L1, LRRC75A, KLHL20, PHF20, FAM174B, ZNF345, MAL, GLS, CCT3, NFATC4, PRMT2IP, ZNF780A, ACSL1, HIP1, ITGB7, ZNF202, TBC1D13, LRRC1, CC2D1B, GORASP2, TMEM106A, TPM4, CD28, SERTAD2, PBX4, RCOR3, USP13, PEX6, WDR59, FMNL2, HMCES, PTPRG, TEP1, SEC61A2, PABPN1, ARHGEF11, NBEA, TTLL12, MTHFD1, SAMD4B, ZNF785, SEMA4G, TMEM9, STARD10, TP53INP2, MAPKAP1, PARD6B, DPM3, TNFSF9, KIF23, FAM219B, TEX2, ERBB3, TP53, RUFY2, USP54, ARHGEF39, KMT2E, CCDC97, WDR47, PFKP, TMEM63A, MTF2, IFRD2, ELK3, NFAT5, SH2D2A, MIGA2, TRAM2, CALR, UCP2, ZDHHC9, CCDC71, FAM53B, SLC35F2, CDKN1A, PIGZ, FEN1, PTAR1, USP35, TATDN2, UBE2L3, JAGN1, DGKG, FASTKD2, DGCR8, SGCB, CD248, RAC2, AURKA, SGPL1, RNF24, INSIG1, TOMM40L, BBX, SMARCE1, VAT1, PES1, TROAP, ALKBH5, P2RX4, ATP2B4, GNA15, GALNT10, SMC1A, MTFP1, SIRT3, CAMKK2, RFTN1, DNMT3B, COX10, AARS1, UNKL, E2F2, ARMC10, CNTNAP1, HS6ST1, ZNF3, ZNF236, TNPO2, CSDE1, NLN, HYOU1, MMAB, SPEN, TMEM52B, TGFBR2, PDXDC1, KEAP1, CRTC3, CES3, PITPNM2, AHCYL2, TMOD2, DDX49, SREK1, PTPN11, ERN1, BRCC3, VEGFA, TEAD1, ICMT, ZHX3, KAT5, SLC7A1, DCAF1, SSR1, NDRG4, RBM15B, FADS1, NUCKS1, PPP1R13B, GAB3, FAM117A, STXBP1, CFL1, LSM14B, UQCRC2, SRSF10, FAM219A, XXYLT1, TXLNG, TMEM170B, CNOT4, PCDHB13, AIFM1, RASA1, BACH2, PURA, ZNF561, ABHD4, ABCF2, USP38, POLA1, TUBA1B, CAB39, BRME1, TBC1D17, CCDC137, DDX54, RETSAT, KCNK5, KLF3, PRRT4, FN3K, MAP3K5, UMPS, KIF13B, TMEM59L, DAGLB, SESN2, RRP7A, SMCO4, CCSER2, ANKRD12, NRSN2, BAHCC1, PHLPP2, TRIP13, POFUT2, SMYD5, KAT2B, PPP1R12B, MESD, ITFG1, DAZAP2, GCN1, MAFF, MLLT6, DYNLT1, LRRC20, ANKRD13A, GREB1, LATS2, KIAA1191, SIPA1L3, BAZ1B, NUP210, RERE, UBAP2, ATM, ATG2B, EFTUD2, SH3BP5L, PKD2, GLIS2, CHCHD4, SH3RF1, CPEB3, MLKL, NBL1, CEMIP2, PPP6R3, MCM2, WDR4, ARL4D, ARF3, PPP2R5C, MAN2B2, FKBP1A, MAPKBP1, ARL2, CLSTN3, NAT10, C17orf67, ANKS6, SNRNP25, CLCN6, HERC1, WDCP, TTI1, NACC1, MAP4, CLCN7, PDE3B, PEX5, MEAK7, ARL8A, NECAP1, MCPH1, INPPL1, CSRNP1, FN1, NDE1, SLC35B4, CNN1, IFNAR2, SERBP1, EIF3B, HMGA2, DMXL1, QTRT2, KLK3, GPX1, QSOX2, EIF5, KIAA1143, PGM2L1, YTHDF1, ISM1, CDCA8, NOC2L, EPOP, ZNF609, ST6GAL1, IPO5, OCRL, SFXN3, YLPM1, ZC3HAV1L, DGKD, C1orf21, SYP, CERT1, TARDBP, ZSWIM4, PXN, GNB5, UBTD1, NAPB, S1PR2, STRA6, VPS9D1, SC5D, PLA2G15, CECR2, EIF2S3, LCK, TOX, HADH, ZBTB9, RAPH1, HMGA1, MVD, ARL13B, RRP1B, TRIM14, CWF19L1, PICK1, DGKE, GRPEL1, CDK17, LYSMD4, JARID2, GFRA1, BAK1, UNG, FGD6, CAMTA2, ATG14, RAB7A, XPO5, DUSP18, ASPHD2, GUCD1, DNAJC1, LMNB2, SLC25A22, PHF21B, PYCR3, IMPDH2, SLA, MRTFB, NDST1, CBX7, NOB1, CAD, ATP8A1, SLC12A9, VPS33A, DENND4C, DAPK1, EIF1AD, DNAJC27, FAM222B, KCNA3, HERC3, RHOB, ETV6, PARP14, ACVR2B, TRERF1, H1-0, NPM1, HELZ2, HNRNPA1, UBE2G2, VPS13B, SLC35D1, ATP6V0A1, UBTF, CLCN5, NOTCH2, STARD7, IPCEF1, IRGQ, TMEM248, SLC9A1, INSR, RNF215, MYBL1, SFXN1, SAMD4A, C1orf198, SLC48A1, TNPO3, MICAL3, DDB1, CCDC93, BIRC5, DAP, SPTBN4, CD247, GTF2I, TUBG2, TTC31, UBIAD1, PRR3, DLG5, COG1, RAB15, ABCF1, ADM2, UGGT1, MRM2, NAAA, BCCIP, PTPRM, IGLL1, EIF4G1, ANAPC7, C9orf78, ADAM9, CDH24, RNF169, CMTM3, STRADA, ABCC5, NKIRAS1, RCC1, ASB13, ACVR1, NEDD9, ULK3, HABP4, TRA2B, MAP3K2, INTS7, CTDSP2, CMIP, TBC1D2B, SLC10A7, RANBP6, ETS2, MYO1F, HMGB3, KRR1, ARL4C, CIAO1, PRDM10, TMEM8B, LRRC47, FRMD4B, COLGALT1, VPS33B, INO80D, ITGA5, VCL, MAP3K3, CACNB3, SLC67A2, TRIP10, DIP2A, SCAMP5, SRPK1, SPATA13, GLRX, IGFBP4, SNPH, RRP9, BLTP3A, POLR2C, CREBRF, L2HGDH, EPB41, TCOF1, GRK6, CFAP44, BMPR2, SF1, ENO1, TFAP4, BOD1, RRS1, OGN, DDHD2, MAGI3, MTRFR, CAPZB, EDA, INTS10, NCOA3, NHLRC3, DCAF7, ITPKB, STMN1, CEP120, UBE2Z, SPRED2, ATOSB, NNAT, LZTR1, MAPRE1, BRSK1, RIC8B, THOC5, HS1BP3, CD82, KIF3B, NUTF2, TOM1L2, GDPD5, CHCHD7, ORAI3, LMBR1L, TIGD5, TMEM86A, TMEM154, GABPB1, FURIN, GATAD2B, SUPT4H1, JADE1, SIT1, ARHGAP33, LARS2, CCDC142, DNAJA3, ANP32A, RTN4RL1, CAB39L, RPS6KA5, CORO1C, TMC8, LRP6, ISCU, HIVEP1, TCF7L2, LRIG2, MTHFR, PTPN7, ENSA, NANOS2, ZSCAN25, NLGN4X, SEMA6C, WDFY2, AKAP5, ASH1L, GPAT4, AEN, CACHD1, ZFP36L2, MPP2, IGSF9B, PRPF19, CADM4, AQP3, TENT5C, ETF1, DDX3X, PCM1, AKAP1, RBM12B, EN1, ZFP36L1, ADISSP, AGPAT3, SCO1, TRMT61A, ZBTB8A, NR2C2, KCNK6, H2AX, PAQR7, SLC46A3, BRD3, ZC3H13, PDXP, DHRS11, ILF3, LMLN, KMT5B, WNK1, CDC40, KLHL29, SNU13, MED13L, PAM, ZFYVE16, SRP68, DCUN1D3, CDK12, HAUS5, USP46, OLA1, ZBTB40, NRBP1, PPP6R1, SYNE1, SGTB, PDIA6, TOB1, PPIL1, SNX19, SLC6A6, CRCP, SH2B3, ZFP14, PNPO, NUP58, WDR81, GATAD1, AIRIM, KIRREL2, FRS2, CDRT4, SUPT16H, NLGN2, SEPHS1, STK38, LSM4, PHLDA3, HDAC4, SART3, ROR2, MAP3K12, FAM78A, TRAPPC6B, ERC1, ASF1B, MOSMO, PMM2, C2CD2L, PLAG1, LRIG3, DDX17, ATG101, PHF14, RUFY3, NEIL2, KANSL3, MON2, SLC9A9, SNX27, GTSE1, GPSM1, MRPS26, PIK3C2B, RASAL1, DOCK9, ZC3H6, PPP2R2D, SLC20A2, KIF2C, SMURF2, RILPL1, QPCTL, USP33, PMM1, DMTF1, LRRC8C, NMT1, TSPAN7, COPS7B, GNAZ, MYCL, TMED10, SINHCAF, NFX1, CYP2U1, NRP1, ZBTB5, CCT6A, OSBPL5, SMURF1, WDR37, MRPL12, CALCOCO2, SRC, PLAGL2, MFSD6, TIMM22, PDPR, CTPS1, TMEM260, BRWD3, PRPF38A, TUSC2, ARHGEF18, SNTB2, SHCBP1, PIK3AP1, RANGAP1, MYO5A, CAPRIN2, EXOSC5, PHETA1, GTF2F2, INO80, ATXN7L1, DPYD, TMEM184B, PSAP, USP53, WASL, APBB3, SLC1A5, MTMR9, FARP1, METTL13, IRF1, RAN, CUL3, SYDE2, TACC3, APEX1, FA2H, CEP41, TMEM63B, MINK1, RNF114, NEK8, AGAP3, MED14, MRPS7, HIRA, CHRNA2, PIK3R1, CENPN, HCN3, RFNG, HDAC10, JMJD4, HBP1, PDCD7, DHRS2, DCUN1D2, TRANK1, ENPP4, RAB30, QSOX1, METTL27, L3MBTL2, C8orf33, LTAP1, RAB6B, ERBB2, NOTCH1, NABP1, GINS3, UNC119B, DNMT1, TSC22D2, ADAR, ITSN2, BTN3A1, BICD2, EIF3I, MRPL57, PDE1B, GGT7, TULP4, SURF4, PRPF4, PTPDC1, SMAD3, POFUT1, ACBD7, YWHAE, EMC1, XRN1, ZFYVE27, MITF, NAGK, TIAM1, CGN, SAMD9L, MIEF1, NEO1, FAM13A, TPPP, FAM168B, CANT1, KLF13, USP5, JAZF1, EXOSC2, USP32, SRGAP2, CBX1, ZSWIM5, ACADS, BAG5, TET3, RNPS1, MSN, HECTD2, ARIH2, SLC27A1, CAPRIN1, EDARADD, BAG1, GARRE1, APC, FBLN2, KLHL12, RNF34, VPS13C, MRPS2, TSTD2, RNF4, APOBEC3C, RAB2B, GOT2, ZNF280B, ABL2, PIANP, CDCA5, PARN, BAZ2A, COG6, POLE3, LAIR1, ISOC2, SRSF2, CD3E, MGAT5, YDJC, RORC, ING5, TESK2, SLC4A1, GLUL, ADM, MVB12B, MED20, CACNA2D4, DLG3, DOK2, ZSCAN22, PWP2, SEMA7A, GTF3C2, PKNOX1, CCDC86, DHX37, ERGIC1, ENO2, KCTD7, UBXN7, LEF1, ACER3, RAB29, DNAJB9, R3HDM2, ZNF554, MMACHC, ZNF551, LARP4B, PPFIBP1, CARHSP1, WDR91, S100A6, RPL13A, RAB8A, KIF11, HERC2, NEXMIF, ZNF664, PPM1K, ASH2L, TRIM25, ERG28, ZBTB39, BLTP1, PGAM5, MTCH2, ATP8B2, P2RX5, CDCA7L, GUCA1B, FBXO30, CNNM4, TBL2, TMT1A, LRP12, ZNF2, GRAMD4, JAK1, PIGX, SLC4A4, PFAS, CCNI2, UBL3, ANO8, REXO4, CBX2, ENGASE, ARRDC3, YKT6, VANGL1, RTF1, B3GALT6, CELSR2, RPUSD4, UQCC1, CENPH, MIGA1, SLC25A44, WARS1, TANC2, YRDC, ANKIB1, BAMBI, NAP1L4, STX16, ERCC6L2, STARD9, ACTB, NOL6, LDLRAD4, PAK2, NOL10, TBC1D20, ZNF341, SECISBP2L, PTDSS1, TXLNA, FGFR1, ZNF704, PPARD, PMEPA1, KMT2A, GPI, KLC1, LY6E, UBFD1, UBE3C, SBF2, TRIM66, HMGCR, PIAS3, TMEM140, CRAMP1, RSL1D1, CCR9, ZNF862, B3GNT9, GRWD1, CACNB1, CLCC1, GART, NIPSNAP1, STXBP5L, GPN1, RICTOR, FNDC8, NDEL1, PCGF5, FNIP1, XRRA1, SIGMAR1, SUMO3, ETV5, IFFO2, CEBPZ, TMEM50B, TPM1, MTA2, VMA21, ATXN7, EEF2KMT, PPIF, INCENP, SYVN1, MRPS12, EIF2S1, IPO7, OSBPL2, ELOA, HMBS, SPEG, CNBP, CASZ1, PTPRD, SEC16A, DYNLL2, MCL1, EZR, TPCN2, DHX35, TBC1D24, LPIN1, DSTYK, PEX19, LSG1, PYCR2, CDCA4, SASH3, MPPE1, PSMB8, SMPD3, SLC39A14, MTMR10, KPNB1, SHISA9, DESI2, LSS, BCL11A, MYH10, PDCD11, NUP153, CMTM4, PGAP1, KIF5A, GNB1, UST, MEIS1, NRN1, VCP, JPH1, PSMB5, DFFA, TMEM109, CD83, MCAT, FLNB, EIF2AK1, DDX23, ATP2A2, ENC1, POLR3H, TMEM223, SIDT2, EPS8, MFN2, DECR2, DDX19A, CMTR2, PIF1, ERAL1, CDC14A, RFWD3, BTBD9, TAF5L, DDX51, E2F5, RCSD1, JOSD1, FRMD6, PER2, ATRN, TMEM164, RSRP1, USP22, CNNM2, RCC2, ARGLU1, SETBP1, CCL5, PHF2, KIAA0513, SNRPB, SRSF7, RAP1GAP2, TET2, FOSB, MLX, SLC35E1, SMPD1, CHST14, POU2F2, ZNF780B, ZNF549, TSR2, CNTLN, TCF7, CANX, NAGA, PTPRF, PNRC1, ELMO1, THEM5, MINDY2, ESYT2, STXBP4, VANGL2, CYP26B1, TMEM44, SKA3, DNAJB1, HAUS6, STK24, LYSMD3, TSPAN15, SMG7, TSPOAP1, HMBOX1, ANKRD9, GSS, OSTM1, PIM1, KIF3C, PAIP2B, YWHAB, FOSL2, SLC9A8, MRPL49, ANKRD13C, ZHX2, AAMP, FOXO3, HGSNAT, PYCR1, RANBP10, UBQLN4, HIVEP3, CDK2, MAPRE3, NTN1, CHD2, ST6GALNAC4, YARS2, ASRGL1, GLYR1, CLOCK, APOE, PPARA, HNRNPA2B1, MKNK1, TRIM5, SMPD4, UBASH3B, OGA, TRRAP, NCOA5, PIK3IP1, NFYB, LDLR, TAGAP, YES1, TOMM20, ZSCAN30, SOX5, MTMR1, TREML2, NOTCH3, TOMM22, TRAPPC14, TSC1, MAPK8IP2, MLEC, IGF1R, THAP2, MRC2, APBA1, CENPO, RAP2A, IGF2BP2, POLR3A, PEX10, AGFG1, IRAK1, SLC5A5, PLD2, CLPTM1L, ECHS1, PITPNA, MAP3K9, VPS52, TNFAIP1, ITGA3, ZBTB21, CCPG1, EIF1AX, RASSF5, YPEL1, DUSP2, DDX21, SERPINF1, SZRD1, CASP8, PNPT1, PPP1R11, TOR1A, ADAMTS6, ARID5B, SMU1, BTG2, MEGF9, GATD3, ZXDC, WBP1L, WHRN, ZNF674, PKM, SLC25A23, CREBZF, EMC8, B4GALT5, SLC37A3, NELFCD, ITK, PEBP1, PTPN4, ZNF234, PSME3, ESRP2, RALBP1, REEP2, CALM3, GLB1L2, ABAT, GABBR1, RGMB, IKZF1, ZNF445, CD96, PLXNA3, GDPD1, ZNF776, LENG8, M6PR, AOC3, ELMOD3, NOM1, TRAFD1, ARHGAP23, TAF8, ZBTB3, ZNF490, MTX3, RPA1, RNF26, ZBTB41, SYNGAP1, IARS1, IRS2, HJURP, FAM168A, SRGAP1, PRSS21, ZNF264, BEST1, DCLRE1B, CBLB, ARPP21, TLR6, EIF5A2, AFDN, PRKAA2, FZD1, NHSL3, PCGF3, TEAD3, PACS2, TMEM41B, ZNF805, MDN1, ELMO2, UQCC2, ZFPM1, ARHGAP32, HNRNPC, SLC24A1, CYFIP1, PRKAR1B, CTDSPL, TSPAN33, ZNF212, SELPLG, NFATC3, SLC22A23, TOMM40, FASTKD4, RHBDD1, PDE8A, PODXL, NUFIP1, MMP24, QDPR, COQ2, ZNF546, GRHL1, SH2B1, TRMT10B, CDC25B, INPP5D, GID4, SLC40A1, YY1, PRMT1, RUNX3, PEX26, THEMIS2, FBXL20, BSDC1, FAM89A, BTBD7, ASIC1, CYREN, HECA, SMS, POLR1C, FZD7, KSR1, SERPING1, NFIX, TPP1, LASP1, DVL3, RBM43, RBSN, SMARCC1, GJD3, MYO7B, SDC3, BEND3, RPRD1B, IL2RB, C12orf76, SYNGR1, ISG20L2, USP21, MDM4, TCTN3, PAN3, ZBTB4, NSD2, CCDC126, HEG1, THNSL1, EPHB6, MTURN, MAN2A2, P2RX1, SLC6A19, RUNX1, MRPL2, DYRK1B, CREB3L2, NEUROG2, CSRNP2, TSC22D3, ARHGAP19, CLPB, TMUB2, CASP2, JMJD8, URB1, POTEF, LDAF1, HES5, SEC14L2, BLOC1S5, PTPRJ, DDIT4, PRKDC, YPEL4, BCL2L1, WDR77, LDHA, SEC31B, ARAP2, RNF213, CDC42EP2, HMGCS1, MXI1, FLCN, WWC3, HK2, ATP7B, IL1RAP, SLC17A5, TK1, WARS2, IL10RA, SLC25A42, KLHDC8B, ID3, SLC7A6, PHC3, TCF7L1, ZFHX3, GPATCH4, SAE1, DNAJC8, ZSWIM6, IQGAP3, GTF2H1, R3HDM1, CACFD1, NUDT8, RUBCN, HIVEP2, SUSD6, PIMREG, CBFA2T3, MBD5, DOK4, PIK3C2A, PCBD1, SIRT2, PDPK1, SLC44A2, CBX6, FCHO2, TMEM120A, PHTF2, EPRS1, H2AZ2, DUSP1, HNRNPUL2, LRRC59, UBN2, MAST4, VPS13D, KIAA0319L, SRM, CNN2, ARHGDIB, EARS2, ZNF407, GM2A, MAFG, PSPH, HEMK1, TMCC2, FNBP1, PACS1, STAT2, SLC41A1, GPR161, SLC9A5, PRPF31, PIP4K2B, PACSIN1, ATP2A3, WHR1, AMER1, CDK5R1, FNBP1L, ZNF70, ETS1, CRLS1, PCNX1, MAPKAPK3, EOGT, BAZ2B, NIP7, RTL6, TRAF5, MRPS18A, TMEM203, NUDT10, RAD23B, RBPMS2, CTSK, ZNF331, MRPS27, SLC29A2, TFRC, AP1S1, SLC43A3, YARS1, NHP2, RASL10B, COX19, TAF1C, EIF4EBP2, IPPK, KIF2A, SLC36A1, TTC7B, POLR1A, TOMM34, SLC25A15, CAMK2D, CYTH3, CTNND1, FOXM1, BFAR, SOS1, ARL10, MAP3K4, CHD4, TEX19, AKT3, ZNF154, TANC1, SOBP, COX15, MIER2, FHIP2B, KIF3A, DENND5B, PCBP3, MAP6D1, WDR82, OGFOD3, E2F4, NONO, CAMKV, ELP3, GRAMD1C, KMT2C, ZFP90, ADARB1, PTPN3, FRS3, PPP1CA, ITGAV, SNX15, LCOR, TAPBP, PTGER4, CLIP2, CABP5, MED12L, CYSTM1, ARHGAP26, CCNL2, USP27X, CDC42BPA, HID1, SLC38A7, GRSF1, MMP14, OSBPL7, FGD1, PDXK, SALL2, CCDC25, MOB3A, ZNF449, TRIB1, TSPAN14, LARP1, DOCK1, CD5, FMO4, ZNRF1, MFHAS1, STS, CIAPIN1, NATD1, LYRM9, MYBBP1A, PFDN1, TMEM80, GNAI3, PTGES3, SAPCD2, ARMC6, APAF1, RNF125, SGK3, GPCPD1, SS18L1, FCF1, NAA15, SF3A1, GID8, HNRNPU, ZNF655
Column: mbo001131429st2.xls-TableS2_signif_negCorr_predInte-GeneSymbol
Caption: we identified 5,023 anticorrelated interactions involving 46 DE microRNAs and 1,917 detected mRNAs (see **Table S2**)  Complete correlation analysis results showing microRNA, mRNA target, correlation coefficient, and adjusted P value for each predicted microRNA-mRNA interaction (.xls format)  Table S2, XLS file, 0.5 MB

Genes (558): FAM13A, MYBL2, MYO5A, XPO6, CC2D1B, H1-0, GIGYF2, IER5, TSPAN17, CNOT6L, HEXIM1, NABP1, TSPAN5, FRG1, CLIP3, PPP2R5D, NDST1, DLG3, UBN2, ABL2, SLC2A12, SNN, PCBD2, YOD1, MED12L, HIPK2, HMGB3, ANKFY1, HNRNPA2B1, NUP98, RNF125, TRAM2, TBC1D25, ABAT, RAB4B, PHF20, ZNF445, JADE1, TMEM9, MINDY3, PDIA4, SF1, MRPL22, CREB3L2, DHX37, PLPP6, SLC39A14, ZC3HAV1, NIPAL3, UBE2L3, ASRGL1, COL18A1, SAR1A, SIRT5, ARHGEF7, MICAL3, TET3, SLC35D1, SOS1, RALGPS2, DPYSL2, CUL2, TEAD1, AFF4, PAN3, QSOX2, RDH10, MLEC, ZNF382, MIGA1, PAK2, ABLIM1, GNAI2, PPFIA1, CYBRD1, GARRE1, TRA2B, STAT5B, ARL4C, ETF1, WIPI2, CARHSP1, SOBP, TOLLIP, BSDC1, RBM33, BACE1, RFFL, HUWE1, NHSL3, TBC1D14, NIPA2, CEP41, PSMA5, CD1E, CTDSPL, RASSF3, SFXN3, EPM2AIP1, KMT2A, IGSF9B, PHLPP2, CBX7, MIER2, DCTN5, NBEA, ATOSB, UNC5CL, RAPH1, CNN3, ERRFI1, PAIP2B, BTG3, EIF4B, NDRG1, SLC30A4, ADAMTS6, IDH1, TRIM62, POFUT1, TSN, CILK1, NFAT5, COG2, SPTBN1, CPEB4, RBSN, UGGT1, NEDD4L, HDAC2, JAZF1, CAST, ABCD1, GOLGA1, VPS33A, EFNB1, TMEM86A, BRWD3, CPSF6, PMEPA1, UBN1, PGM3, MIER1, MAFG, ARID4B, DLG4, DAB2IP, FOXK2, AKAP5, GOSR2, AP3D1, STRIP1, NKTR, CDC42BPA, TMEM184C, UST, RCOR2, AUTS2, TSPAN4, KCNJ11, WDR82, MFSD11, IGF2R, SERBP1, CELSR3, LARP1B, MAPK6, ELK1, DDX5, NSD2, OSBPL3, TMEFF1, MAPRE1, SHMT1, OLA1, LRIG1, TMEM140, FBXL20, SNX27, LIMS2, SCAI, GNAI3, FOXO1, SARAF, MYH9, ILF3, MVB12B, NDEL1, TARDBP, GABPB1, MAP3K2, CBX5, TMEM184B, THUMPD1, DHX15, RBM27, HNRNPD, AGO1, FRA10AC1, ZNF711, NDE1, MKNK1, SRGAP1, ACER3, ASB1, POMT1, NFATC4, TMEM135, STX2, PIK3R1, NASP, BEND3, SLC41A1, PHETA1, KCTD10, SMARCD2, AKT3, IRS2, QRSL1, ZNF704, SLC35E1, RCBTB1, MLLT6, USP46, ZDHHC9, YY1, MLXIP, CDC42EP3, NIP7, KANK2, CORO2A, FASTKD2, TAB1, AMN1, PPFIBP1, LRP8, AGFG1, MYCL, SKA1, ESRRA, CHFR, GGT7, BMPR2, PELI1, AGO4, KCNA6, RBM8A, MPZL1, RAB11FIP3, SMU1, RAB7A, ING5, CBX1, ARHGEF17, TFDP2, RPGRIP1L, CECR2, LRP6, NF2, GALNT2, TDP1, BRD3, INTS6, PCYOX1, NAA40, HIP1, TMEM8B, SERTAD2, KHNYN, VAV2, ZBTB8A, C1GALT1, RIOX2, AARSD1, FLT3LG, KRAS, ABHD4, AHCYL2, FBXO45, NLGN3, KLF3, DGKG, DDX51, CCDC22, ATXN7, TSEN2, UBE2G2, EAF1, FAM107B, SEMA4F, AHCY, SLIT1, MMACHC, WDR7, POLH, WBP2, UBE2Z, JMJD4, FAM131A, RTF1, RHOQ, SPRY4, NLGN4X, PXN, FBXO25, ZFP36L1, SPPL3, TRPC1, TRIM56, NR6A1, INO80D, URB1, AGRN, EXTL3, LCOR, DDX3Y, SERPINB8, AP2A2, SETD4, AFG2A, NAA15, AFTPH, BACH2, SH2B3, IGF1R, PHC3, ETS2, KMT5B, GLUL, STXBP5L, RORA, GPC2, RIMKLA, NOTCH1, IFT81, GPATCH8, PCGF3, TOP1, MARCKS, PLXNA1, NCEH1, ETS1, UBTD1, SPAG9, STAT6, VANGL1, MAPK9, OSTM1, AGPS, MXD4, CALU, CARF, SLC16A4, PLAG1, ATP2B1, FGR, POFUT2, ZBTB43, BTBD7, GRSF1, TMEM50B, GLIS2, VCF1, GNA12, TCP11L2, ZDHHC18, SLC29A2, AK2, GRAMD4, ABHD8, NFE2L1, NFIX, BCL11B, ANKRD28, BBS9, GPR153, GALNT6, PHACTR2, TCF7, TMEM164, DNAJC11, KLHL28, CTTNBP2NL, PPP2R5B, SAR1B, DCTD, PPHLN1, USP9Y, TOMM40, PTAR1, ENTPD1, SLC25A15, ABCC5, HDAC4, TXLNG, YPEL2, SETBP1, PTK2B, FOXO3, DENND5B, DTX1, TRIM9, MTHFR, SMARCE1, CPEB3, PITPNM2, MAPK1IP1L, RAB35, SSBP2, SLC27A1, KLHL24, CNOT2, RAB6A, ICMT, NEXMIF, RBBP4, NCOA3, KPNA3, PALS1, SMURF1, TRAF3, PURB, CLMN, TOMM70, ZNF652, WIPF2, CEMP1, PAXBP1, UBE3C, E2F4, PPCDC, ZNFX1, CUEDC1, YWHAG, TP53INP2, CCDC34, ATG4B, SAMD4B, NFATC3, MRPL30, ZNF654, PIK3IP1, CELF2, HMGB1, CALML4, SLC6A6, VPS25, NRP1, DGAT1, DIAPH1, SLC22A23, MBNL1, GSK3A, VANGL2, MBD6, ARL6IP6, CAMTA2, ZMYND11, TAB3, ZZZ3, FRAT1, ARFGAP1, PSMB2, HIVEP2, NCOR1, ASAP1, CPOX, PTPRD, GNPNAT1, PPARA, KDM6B, IPO7, ENC1, FAM199X, IDH3A, EFNA1, PLEKHM2, SLC23A2, BSN, DNAJC16, SBF2, ABHD2, FLT4, ICE1, PDIA6, ZC3H12A, ALKBH1, HBEGF, SIAH2, SLC71A1, PLAGL2, OAZ2, ATXN7L1, LLGL1, CD151, MBOAT2, PPP3CA, ATF1, PPM1L, KIF1B, STIM2, MTREX, ATXN1L, ARHGAP26, CDCA4, MYL12A, TBC1D15, MAST3, KCTD7, UNKL, NKIRAS2, STX16, CCNL1, YKT6, RPS6KA3, R3HDM1, SOS2, GINS1, GTPBP3, USP31, HCFC2, EZR, ARID1A, HERC3, HIF1A, ST3GAL2, SIGMAR1, NFX1, MRPL19, PHF21A, FLVCR1, NMT2, HNRNPC, FAM168B, EIF4G2, HIF1AN, RNF8, SLAIN2, CTPS1, PPP1R2, MBNL3, CLCC1, ZBTB5, RHEB, KLC4, RNF11, TBC1D24, KCNK5, CREBZF, ZNF785, PFDN4, NUP50, RICTOR, FAM124A, MED1, CTH, PGP, ACTR1A
Column: mbo001131429st4.xls-DEmiRs_5_12hr_targets-GeneSymbol
Caption: miR-3653 were significantly, negatively correlated with annotated, target mRNAs from the alternative predictions (see **Table S4**)  Additional DE microRNA results, including correlation analysis for DE microRNAs at 5 and 12 hpi using TargetScan predictions with low evolutionary conservation thresholds, DE candidate novel microRNAs at 24 hpi, and correlation analysis for EPBL41L2-encoded, candidate novel microRNA  Table S4, XLS file, 0.1 MB

Genes (9): ZNF749, MEAF6, SSBP2, EZR, TPRA1, EPB41L2, SLC43A3, SLC7A5, MED13L
Column: mbo001131429st4.xls-DEmiRs_24hr_novel-RefSeq

Genes (364): ELF4, EAF1, PTPRD, PRSS53, MTMR3, JADE1, INO80D, CLIP3, ING5, ARL3, ZNF385A, SNRNP40, SOS1, ABCC5, VCPIP1, ACAP2, POLR1F, PCSK7, TMBIM1, FECH, TRAK1, ZKSCAN5, TMEM170B, ZNF248, KIRREL1, POU2F1, GNAI2, NUFIP2, FOXO4, SH2B3, GRK2, TMEM79, MGA, HNRNPA1, DCAF12, KLF5, GIPC1, KLF16, CLCN5, RASSF8, MAP4, CHD1L, DPF2, STXBP5L, DAB2IP, SCML2, USP11, APLF, RBMS2, PI4K2B, TSPAN5, EPC2, LCORL, TRIB2, ZDHHC9, UCHL5, SMAP2, ST8SIA4, TUBA1A, PI4K2A, PPARGC1B, NFAT5, GNAI3, MAPKBP1, TMEM25, MAP2K4, ZDHHC7, METTL8, SLC39A9, PDE4DIP, BAHCC1, EFNB2, MLLT11, FBXO10, SYNRG, CIC, ACOT13, STAT3, TRAF3, TTBK2, EIF5, YWHAZ, APBB1, DNAJC21, ZNF576, VCP, PIN4, CASZ1, ENTPD1, BEND3, BTG2, VEGFA, CYB5D1, FYTTD1, SIN3A, NEU1, PHF20, UBASH3B, CDC73, RECQL5, CD44, SLC35A4, ZHX2, FAM120C, CNNM2, XPR1, RAB14, RNF41, ABL2, NCK2, SESTD1, PDK1, RAPGEFL1, TNPO1, ZNF624, ZDHHC15, RNF25, AKIRIN1, MTR, ZNF200, MEF2D, FAM13A, RASSF3, ZNF304, HDGF, DLG3, IRGQ, PHF8, SRSF6, CLCC1, SIRT4, SNX27, NEDD4, TNPO3, INTS7, ZNF704, PCYT1A, ZNF660, VPS37B, RORA, TMEM135, RNF185, RBM14, SMAP1, ATP6V0A1, CHIC1, GOSR1, USP45, HIPK2, BCL2, ANKRD52, CDC25A, KLF3, GRB10, LZTR1, CASP10, PELI2, TFDP2, MECOM, FBXO3, SFMBT1, QKI, GRHL1, LCOR, JADE2, ERC1, PIM2, ANKRD13C, VPS53, DDX3Y, URM1, LYSMD1, IPMK, ATXN7L1, CYB561D1, SNTB2, PLXDC1, BAZ2B, SRGAP2, CBLL1, LTBP4, TMCC2, PODXL, ENAH, CS, TOX4, SENP1, ME2, CCNT2, UCK2, MRPS14, TOX, SLC44A1, BRWD3, ECE1, ARCN1, ZHX3, OSBPL3, GFUS, FAM174B, RCC1, LACTB, TXNDC17, SEC14L2, PPAT, SMC1A, ICE2, ATXN1L, PTP4A1, ADAM9, TFAP4, BAG4, ANAPC16, MAPK1IP1L, KIF1B, DGKZ, ACTR1A, NXF1, MINK1, MCFD2, CNOT6, PIP4K2A, ABHD13, DDX3X, SLC23A2, ST3GAL6, BRWD1, AQP3, GDPD5, XYLT2, TRIM71, SOCS7, KMT2A, ERLIN1, UBR2, RBM15B, PI4KB, APBA1, NNAT, PSKH1, NUP50, ELOVL1, PSMB2, TIPE2, MYO1C, CDK19, UHRF1, PCNX1, SYVN1, RIMKLA, TNFAIP3, NR1D2, SGTB, BACH2, M6PR, SLC4A8, ATP8B2, CACNB3, CFAP44, SUV39H1, SETD7, ZFYVE1, NUP210, RUFY2, LPP, MAP3K11, BSN, PDCD4, MIER3, LASP1, PFKFB3, SERTAD3, PPARA, ARHGEF2, TGOLN2, P4HB, ATG2B, OGDH, BCLAF1, SLCO3A1, ZBTB44, CD28, GCH1, SLC20A1, PANK4, ARID3A, ATXN3, RAB5B, RAP1B, JOSD1, ZNF12, ZBTB8A, MLEC, NUP98, CPSF6, SV2A, SBK1, DCP1A, CLTC, RANBP10, JPH1, VMAC, SSH2, PLEKHH1, KBTBD2, ZMYND11, ZNF148, DUS1L, ZBED4, TAF9B, SP1, TOB2, UBQLN2, POU3F2, UBE3C, DESI1, RALGPS2, PPP4R3A, CHD1, SANBR, AP3M1, MAP3K3, SERINC5, CREB1, UBN1, PDK3, ZNRF2, SEPHS2, FARP1, ADAMTS17, GLS, SLC38A1, MRFAP1, ABHD17B, SLC7A6, PDAP1, CCDC88A, CGN, USP46, MED1, FBXL19, UBE3B, SKP2, KDM7A, TMEM8B, KCNK6, TMEM218, CECR2, MCL1, YOD1, BICRAL, SH3BP5L, RBAK, ELOVL4, ZBTB43, CELF2, E2F2, LRTOMT, WARS1, CDC42BPA, AKT3, KDM3B, TPP1, SNX30
Column: mbo001131429st4.xls-DEmiRs_24hr_novel_targets-GeneSymbol

Paper: PMC3560529
